Paper: PMC2695127
Source: Rummagene, which extracts columns of genes from supplementary tables. Genes are given as human symbols even where the study used another organism, and not in the table's order.

Column: vetres-40-31.nxml--Gene_Symbol
Caption: (IL8RA), inducible nitric oxide synthase (NOS2A), and haptoglobin (HP) were also very strongly enhanced (**Tab. III**)  Comparison of challenge induced Inflammatory Response (IPA category) between pbMEC and infected uddersUdderIL8RBCCL20CCL4LCCL3L1IL1RNMEFVDEFB4S100A9CD69CCR1GPX2TNFAIP6SAA4*S100A12IL1BIL1R2TREM1IGSF6IL1ACD55
Genes (18): CCL20, CCL3L1, CCR1, CD55, CD69, CXCR2, GPX2, IGSF6, IL1A, IL1B, IL1R2, IL1RN, MEFV, S100A12, S100A9, SAA4, TNFAIP6, TREM1
